Gene lists read by software from the paper's tables and supplementary files (Rummagene). Names were converted to human gene symbols, whatever the organism studied; row order is not kept.

Genes (8): PRKAR1A, USP8, GNAS, CDKN1B, DICER1, MEN1, RET, TP53
Column: v1.xml-Table_2-Gene_s

Paper: PMC7566855
